Paper: PMC4940164
Gene lists read by software from the paper's tables and supplementary files (Rummagene). Names were converted to human gene symbols, whatever the organism studied; row order is not kept.

Column: elife-14470-fig9-data1.xlsx-Sheet1-Regulation_of_the_Epithelial-Mesenchymal_Transition_Pathway
Caption: peaks found on each gene and the enriched motif found by HOMER. See also **Figure 9—source data 1**  Top list of putative PROP1 target genes that were associated with strong peaks in ChIP-Seq.Related to Figure 9.DOI: http://dx.doi.org/10.7554/eLife.14470.016
Genes (35): BRAF CDH12 CDH2 CTNNB1 EGFR GAB1 GRB2 GSC GSK3B HGF HIF1A JAG1 LEF1 LOX MAPK1 MET MMP2 MRAS NFKB1 NOTCH2 NRAS PARD6B PARD6G PDGFD RAF1 RBPJ RRAS2 SMURF1 SOS1 STAT3 TCF4 TCF7L2 TWIST2 TYK2 ZEB2

Column: elife-14470-fig9-data1.xlsx-Sheet1-Cell_Cell_Junction
Genes (37): ACTA2 AKT3 ATF2 CLINT1 CTNNA1 CTNNB1 DLG1 ELK1 F11R GSK3B ITGB1 JAM3 JUN JUP MAP3K20 MRAS MYO7A NECTIN1 NOS3 NRAS OCLN PRKAR2A PRKAR2B PRKG2 PTEN RAF1 RRAS2 SORBS1 SPTAN1 SPTBN1 SRC TGFB3 TJAP1 TJP1 TJP2 TUBB2B TUBB6

Column: elife-14470-fig9-data1.xlsx-Sheet1-Axonal_Guidance
Genes (50): ABL1 AKT3 AOPEP ARHGEF12 ARHGEF6 BDNF CFL2 CHP1 CXCL12 DCC FYN GLI2 GLI3 GRB2 GSK3B HERC2 IGF1 ITSN1 LIMK2 MAP2K1 MAPK1 MET MKNK1 MMP2 MRAS MYL1 MYSM1 NCK2 NFAT5 NGF NRAS NTNG1 NTRK3 PAPPA PFN2 PPP3R1 PRKCH PTK2 PXN RAF1 RASA1 RGS3 ROCK2 RRAS2 SEMA4B SEMA5A SLIT3 SOS1 UNC5C VEGFD
